Paper: PMC9648798
Source: Rummagene, which extracts columns of genes from supplementary tables. Genes are given as human symbols even where the study used another organism, and not in the table's order.

Column: aging-14-204329-s002.xlsx-Supplementary_2_Module_0_2_defa-Unnamed_15
Caption: (detail in Supplementary Material Module 1 and Table 3). (B) Module 2 (detail in **Supplementary Material Module 2**)
Genes (92): ACIN1, ACO1, AKT1, AP1B1, APEH, ARL2BP, CA11, CAND2, CCAR1, CCNY, CCT7, CD59, CDC27, CHRAC1, CLK1, CLPP, CMAS, CNOT2, COG1, CPSF2, CREB3, CREM, DNAJA1, DPAGT1, EFEMP2, EPHA4, FBXO3, FIP1L1, FLACC1, FLNB, FOXO3, FXN, GBA2, GCH1, GFER, GFRA1, GLI1, GPSM2, HAGH, IFT74, IL6R, KCNA6, KCNN1, KLF9, KLHL12, LCMT1, LCN2, LPIN1, LRRC49, MARCO, MEGF9, MMP19, MYO1E, NAT10, NOXO1, NUP35, PCDH15, PDHX, PER2, PEX13, POM121, PPIL3, PPM1K, RAP1GAP, RAPGEF6, RNF123, RNF138, RPL13A, RPS11, RSPRY1, SCFD2, SCYL2, SLC7A1, SMYD5, SYNGR3, TBL3, TEF, THOC1, TLN1, TMOD4, TPPP, TSC1, TSEN2, U2AF1, VPS72, XRCC2, YY1, ZC3H6, ZNF174, ZNF232, ZNF281, ZNF541

Column: aging-14-204329-s002.xlsx-Supplementary_2_Module_0_2_defa-Unnamed_22
Caption: (detail in Supplementary Material Module 1 and Table 3). (B) Module 2 (detail in **Supplementary Material Module 2**)
Genes (99): ACIN1, ACO1, AKT1, AP1B1, APEH, ARL2BP, BRD2, CA11, CAND2, CCAR1, CCNY, CCT7, CD59, CDC27, CDK7, CHRAC1, CLK1, CLPP, CMAS, CNOT2, COG1, CPSF2, CREB3, CREM, DNAJA1, DPAGT1, EFEMP2, EPHA4, FBXO3, FIP1L1, FLACC1, FLNB, FOXO3, FXN, GBA2, GCH1, GFER, GFRA1, GLI1, GPSM2, GSDMD, HAGH, HMBS, IFT74, IL6R, KCNA6, KCNN1, KGD4, KLF9, KLHL12, LCMT1, LCN2, LPIN1, LRRC49, MARCO, MEGF9, MMP19, MRPS18B, MYO1E, NAT10, NOXO1, NUP35, PCDH15, PDHX, PER2, PEX13, POM121, PPIL3, PPM1K, PPP1R10, RAP1GAP, RAPGEF6, RNF123, RNF138, RPL13A, RPS11, RSPRY1, SCFD2, SCYL2, SLC7A1, SMYD5, SYNGR3, TBL3, TEF, THOC1, TLN1, TMOD4, TPPP, TSC1, TSEN2, U2AF1, VPS72, XRCC2, YY1, ZC3H6, ZNF174, ZNF232, ZNF281, ZNF541

Column: aging-14-204329-s002.xlsx-Supplementary_2_Module_0_2_defa-Unnamed_43
Caption: (detail in Supplementary Material Module 1 and Table 3). (B) Module 2 (detail in **Supplementary Material Module 2**)
Genes (69): ACO1, AKT1, AP1B1, APEH, ARL2BP, BRD2, CA11, CAND2, CCNY, CD59, CDC27, CDK7, CHRAC1, CNOT2, COG1, CREB3, CREM, DNAJA1, DPAGT1, EFEMP2, EPHA4, FBXO3, FLNB, FOXO3, FXN, GBA2, GCH1, GFER, GFRA1, GLI1, GSDMD, HAGH, HMBS, IL6R, KCNA6, KCNN1, KGD4, KLF9, KLHL12, LCMT1, LCN2, MARCO, MEGF9, MMP19, MRPS18B, NAT10, NOXO1, PCDH15, PDHX, POM121, PPM1K, PPP1R10, RAP1GAP, RAPGEF6, RNF138, RPL13A, SCFD2, SLC7A1, SMYD5, TBL3, TPPP, TSEN2, U2AF1, VPS72, YY1, ZC3H6, ZNF174, ZNF232, ZNF281

Column: aging-14-204329-s001.xlsx-Supplementary_1_Module_0_1_defa-Unnamed_15
Caption: minimal overlap. Two pathway -based modular clusters were identified: (A) Module 1 (detail in **Supplementary Material Module 1**)
Genes (86): ACTB, AKT1, AP1B1, CA11, CAND2, CCAR1, CCNY, CCT7, CD59, CDC27, CHRAC1, CLK1, CLPP, CMAS, CNOT2, CPSF2, CREB3, CREM, DNAJA1, DPAGT1, EFEMP2, EPHA4, FBXO3, FIP1L1, FLACC1, FLNB, FOXO3, FXN, GBA2, GCH1, GFER, GFRA1, GSK3B, GTF2E1, HAGH, IL6R, KCNA6, KCNN1, KLF9, KLHL12, LCMT1, LCN2, LPIN1, LRRC49, MARCO, MARK2, MEGF9, MMP19, MYO1E, NAT10, NOXO1, NTN4, NUP35, PCDH15, PDHX, PER2, PEX13, PIK3R2, PNMA1, POM121, PPIL3, PSMC3, RAP1GAP, RAPGEF6, RNF138, RPL13A, RPS11, SCFD2, SCYL2, SLC7A1, SMYD5, SRSF6, SYNGR3, TBL3, TEF, THOC1, TLN1, TMOD4, TPPP, U2AF1, VAMP3, VPS72, ZC3H6, ZFP1, ZNF281, ZNF557

Column: aging-14-204329-s001.xlsx-Supplementary_1_Module_0_1_defa-Unnamed_22
Caption: minimal overlap. Two pathway -based modular clusters were identified: (A) Module 1 (detail in **Supplementary Material Module 1**)
Genes (90): ACTB, AKT1, AP1B1, CA11, CAND2, CCAR1, CCNY, CCT7, CD59, CDC27, CDK7, CHRAC1, CLK1, CLPP, CMAS, CNOT2, CPSF2, CREB3, CREM, DNAJA1, DPAGT1, EFEMP2, EPHA4, FBXO3, FIP1L1, FLACC1, FLNB, FOXO3, FXN, GBA2, GCH1, GFER, GFRA1, GSDMD, GSK3B, GTF2E1, HAGH, HMBS, IL6R, KCNA6, KCNN1, KGD4, KLF9, KLHL12, LCMT1, LCN2, LPIN1, LRRC49, MARCO, MARK2, MEGF9, MMP19, MYO1E, NAT10, NOXO1, NTN4, NUP35, PCDH15, PDHX, PER2, PEX13, PIK3R2, PNMA1, POM121, PPIL3, PSMC3, RAP1GAP, RAPGEF6, RNF138, RPL13A, RPS11, SCFD2, SCYL2, SLC7A1, SMYD5, SRSF6, SYNGR3, TBL3, TEF, THOC1, TLN1, TMOD4, TPPP, U2AF1, VAMP3, VPS72, ZC3H6, ZFP1, ZNF281, ZNF557

Column: aging-14-204329-s001.xlsx-Supplementary_1_Module_0_1_defa-Unnamed_43
Caption: minimal overlap. Two pathway -based modular clusters were identified: (A) Module 1 (detail in **Supplementary Material Module 1**)
Genes (63): AKT1, AP1B1, CA11, CAND2, CCNY, CD59, CDC27, CDK7, CHRAC1, CNOT2, CREB3, CREM, DNAJA1, DPAGT1, EFEMP2, EPHA4, FBXO3, FLNB, FOXO3, FXN, GBA2, GCH1, GFER, GFRA1, GSDMD, GTF2E1, HAGH, HMBS, IL6R, KCNA6, KCNN1, KGD4, KLF9, KLHL12, LCMT1, LCN2, MARCO, MARK2, MEGF9, MMP19, NAT10, NOXO1, PCDH15, PDHX, PIK3R2, PNMA1, POM121, RAP1GAP, RAPGEF6, RNF138, RPL13A, SCFD2, SLC7A1, SMYD5, SRSF6, TBL3, TPPP, U2AF1, VAMP3, VPS72, ZC3H6, ZNF281, ZNF475
